Paper: PMC4546604
Gene lists read by software from the paper's tables and supplementary files (Rummagene). Names were converted to human gene symbols, whatever the organism studied; row order is not kept.

Column: pgen.1005465.s015.xlsx-SF268-Unnamed_5
Caption: highly specific and sensitive as measured by western blot analysis as well as immunoprecipitation (**S2**)  YAP1/TEAD1 binding sites in SF268, NCI-H2052 and IMR90 cells.(XLSX)  Click here for additional data file
Genes (1645): AADACL4, ABCA5, ABCB9, ABCC3, ABHD12, ABHD4, ABTB3, ACAT2, ACKR3, ACOXL, ACSBG1, ACSL3, ACSM6, ACTBL2, ACTL7B, ACTL8, ACTL9, ACTN1, ACTN4, ADA, ADAM12, ADAM19, ADAM33, ADAMTS18, ADAMTS5, ADAMTS8, ADAMTSL3, ADAMTSL4, ADARB2, ADCY9, ADCYAP1, ADGRF1, ADGRG6, ADGRL2, ADGRL4, ADORA2B, ADRA1B, ADRB2, ADTRP, AEBP2, AFAP1, AFAP1L1, AFF3, AGRN, AGTPBP1, AGTR2, AHNAK2, AHR, AHSP, AIG1, AJUBA, AK5, AKAP13, AKIP1, AKR1E2, AKT3, ALDH1A2, ALDH1L1, ALG10, ALG10B, ALKBH3, ALPK2, ALPP, ALX4, AMIGO2, AMOTL2, AMPD3, ANAPC4, ANGPTL5, ANK3, ANKRD1, ANKRD2, ANKRD28, ANKRD30B, ANKRD33B, ANKRD55, ANKS1B, ANKS6, ANO2, ANXA2, AOPEP, APBB2, APCDD1, APCS, APLN, APMAP, APOL2, ARAP2, ARB2A, ARHGAP12, ARHGAP21, ARHGAP23, ARHGAP25, ARHGAP26, ARHGAP28, ARHGAP29, ARHGAP42, ARHGEF10L, ARHGEF12, ARHGEF17, ARHGEF18, ARHGEF28, ARHGEF9, ARID1A, ARID3A, ARID5B, ARK2N, ARL15, ARL4A, ARL4C, ARNT2, ARRDC4, ARSI, ASAP1, ASB1, ASB18, ASB2, ASXL1, ATAD2, ATF1, ATF3, ATF7IP, ATM, ATOH8, ATOX1, ATP10A, ATP11B, ATP13A2, ATP23, ATP2A2, ATP2B1, ATP4B, ATP6AP2, ATP7B, ATP8B1, ATXN10, ATXN3L, ATXN7L1, AUTS2, AXL, AZIN1, B3GNT5, B3GNT7, B4GALNT2, BACH1, BAHCC1, BANK1, BASP1, BBS10, BCAM, BCAR1, BCAR3, BCAT1, BCL10, BCL11A, BCL11B, BCL2L10, BCL9, BCL9L, BCOR, BCR, BDH1, BICC1, BICRA, BIRC2, BIRC3, BLID, BLK, BMAL1, BMP10, BMP4, BMP7, BMPER, BNC1, BNIP2, BNIP3L, BOD1, BOD1L1, BOK, BRSK2, BTBD3, BTD, BUD13, C11orf58, C11orf65, C11orf68, C11orf87, C12orf75, C16orf95, C18orf63, C1D, C1GALT1C1, C1orf116, C1orf87, C2orf42, C4BPB, C8orf58, CAAP1, CAB39L, CABCOCO1, CACNA2D1, CACNG6, CADM1, CADM4, CADPS, CALCOCO1, CALD1, CALM2, CAMK1G, CAMK2G, CAMKK1, CAMTA1, CAPN13, CAPZA2, CAPZA3, CARD10, CARD16, CASS4, CAV1, CAV2, CAV3, CAVIN2, CBL, CBX7, CCBE1, CCDC126, CCDC150, CCDC167, CCDC3, CCDC33, CCDC34, CCDC54, CCDC57, CCDC59, CCDC71L, CCDC80, CCDC85C, CCDC9B, CCER1, CCL20, CCN1, CCN2, CCN5, CCND1, CCND2, CCNY, CCR1, CCSER1, CD151, CD163L1, CD28, CD36, CD44, CD83, CD99L2, CDA, CDC42BPG, CDC42EP3, CDC6, CDCA4, CDCP1, CDH13, CDH18, CDH2, CDH20, CDH22, CDH4, CDH9, CDIN1, CDK5RAP2, CDK6, CDV3, CDY2B, CEBPB, CENATAC, CEP126, CEP63, CFAP251, CFAP54, CFLAR, CFTR, CGN, CGNL1, CHCHD6, CHD6, CHIC2, CHN2, CHRM2, CHRNB3, CHST14, CHUK, CIBAR2, CIMIP1, CIRBP, CITED2, CLDN23, CLEC3B, CLIC4, CLMN, CLXN, CLYBL, CMIP, CNKSR3, CNN2, CNTN5, CNTNAP2, COA7, COBL, COG6, COL12A1, COL16A1, COL1A1, COL1A2, COL4A5, COL5A1, COL5A2, COL5A3, COL7A1, COLEC12, COLGALT2, COMMD1, COMMD9, COPS7B, COQ8B, COTL1, COX4I2, COX7A1, CP, CPA1, CPA2, CPA4, CPA5, CPED1, CPLANE1, CPLX2, CPM, CPNE4, CR2, CRADD, CREB3, CREB3L1, CREB5, CRHBP, CRIM1, CRISPLD2, CRNN, CRTAM, CRY1, CRYBA4, CRYL1, CSRNP1, CSRP1, CST6, CST7, CTAG1A, CTBP2, CTCFL, CTDSPL, CTIF, CTLA4, CTNNA3, CTNND2, CTSC, CUBN, CUEDC1, CYP24A1, CYP26B1, CYRIA, CYTH2, CYTH3, DAB1, DACH1, DAOA, DAP, DCLK3, DCUN1D5, DDAH1, DDR1, DDX10, DDX20, DDX47, DEFB112, DEK, DENND2A, DENND2B, DENND3, DENND5B, DERL1, DHX30, DIO2, DIO3, DIPK2A, DIS3L, DIS3L2, DKK1, DKK3, DLC1, DLG5, DLGAP1, DLK1, DLX2, DMAP1, DMD, DMRTB1, DNAH11, DNAI3, DNAJB6, DNAJC11, DNAJC15, DNAJC6, DOCK2, DOCK5, DOT1L, DPAGT1, DPH6, DPP10, DPPA4, DPYD, DR1, DRD1, DST, DSTYK, DUSP1, DUSP10, DUSP23, DUSP4, DUSP6, DUSP7, DUT, DYNC1H1, DYNC2H1, DYNC2I2, DYNLRB1, DYNLRB2, DYSF, EBF1, EBF2, EBNA1BP2, ECI2, EDIL3, EDN2, EEF1A1, EEF1AKMT1, EEF1E1, EFCAB13, EFEMP1, EFNA5, EFNB2, EGFR, EGLN3, EHBP1, EHD4, EIF3F, ELF3, ELFN2, ELK3, ELMO1, ELMOD1, EMILIN3, EML1, EMSY, EN1, ENO1, ENPP2, ENTPD4, ENTREP2, EPB41L5, EPC2, EPCAM, EPG5, EPHA2, EPHA4, EPHB2, EPHB4, EPM2A, EPS8L2, ERBB4, ERBIN, ERC1, ERCC1, ERCC2, ERGIC1, ERI3, ERRFI1, ERVMER34-1, ESRP2, ETS1, ETS2, ETV1, ETV4, ETV6, EVL, EXOC6B, EXOSC9, EXPH5, EXT1, F3, FABP6, FAM107A, FAM114A2, FAM120B, FAM174B, FAM186A, FAM20C, FAM3C, FAM50B, FAM76B, FANCC, FASLG, FAT1, FBLIM1, FBLN2, FBN1, FBXO47, FERMT2, FEZ2, FGD4, FGF18, FGF2, FGGY, FHL1, FHL2, FIGN, FJX1, FLG, FLNB, FLT1, FMN1, FN1, FOLR3, FOSL1, FOXE3, FOXF1, FOXF2, FOXI1, FOXJ2, FOXL1, FOXN2, FOXO6, FRMD3, FRMD4A, FRMD6, FRMPD3, FRS2, FSCB, FSCN1, FSHR, FSIP1, FST, FTSJ1, FXYD5, FYN, FZD1, FZD2, GAB2, GADD45A, GADD45B, GALNT11, GALNT15, GALNT2, GARIN2, GARIN6, GAS6, GAS7, GATA2, GATA3, GATB, GBA1, GBX2, GCOM1, GDF6, GDNF, GFPT1, GIPC2, GIPR, GJA1, GJB6, GJD2, GKN1, GLI2, GLIPR1L1, GLIPR2, GLIS2, GLIS3, GLP2R, GLS, GNA12, GNA14, GNAI2, GNAL, GNAQ, GNB1L, GNG12, GOLM1, GOLPH3, GOT1, GPC1, GPHN, GPR39, GPR75-ASB3, GPR87, GPR88, GPRC5A, GRAMD2B, GREM1, GRHL3, GRIA1, GRIN2B, GSDMC, GSE1, GSG1L, GSK3B, GTSF1, GUCY1A2, GULP1, GYPC, HACD2, HACE1, HAPLN1, HAPSTR1, HAS2, HCCS, HCFC1R1, HCK, HDAC2, HDAC7, HDGF, HDGFL1, HECW1, HECW2, HEG1, HEXB, HEXIM2, HGF, HHAT, HIP1, HIVEP2, HIVEP3, HMCN1, HMGA2, HMGCS1, HNF1B, HOXB1, HOXC13, HPS5, HPX, HRCT1, HRH1, HS1BP3, HS3ST3A1, HS6ST1, HSBP1, HTR1B, HTR1D, HYDIN, HYI, ICE1, IER3, IER5L, IFFO2, IFNGR1, IGF1, IGF1R, IGF2, IGF2BP1, IGFBP1, IGFBP3, IGFBP7, IKZF2, IL12A, IL1B, IL24, ILDR2, INHBA, INPP4B, INPP5B, INSYN2B, IPCEF1, IPO7, IQCJ-SCHIP1, IRF2BP2, IRS1, IRS2, ISL2, ITCH, ITGA3, ITGBL1, ITM2C, ITPK1, ITPKB, ITPR1, ITPR2, IVNS1ABP, JAG1, JAK1, JAZF1, JDP2, JHY, JPH1, JPH2, JUN, KATNAL1, KAZN, KCMF1, KCNA4, KCNA5, KCNB1, KCNH7, KCNIP1, KCNIP3, KCNJ2, KCNJ6, KCNK15, KCNK2, KCNMA1, KCNQ1, KCNQ2, KCNQ5, KCNS1, KCNS2, KCNS3, KCNU1, KCTD3, KDM2B, KDM5A, KDR, KIAA1217, KIAA1755, KIF26B, KIF27, KIRREL1, KISS1, KIT, KLF12, KLF14, KLF2, KLF5, KLF6, KLF9, KMT2A, KMT2E, KRABD4, KRABD5, KRT3, KRT8, KRT80, KRT86, KRTAP2-3, KRTAP4-8, KSR1, L1CAM, LACTB, LAMA1, LAMA4, LAMB1, LAMB3, LAMC1, LAMC2, LASP1, LATS2, LAX1, LAYN, LBH, LEPR, LFNG, LGI1, LGR5, LGR6, LHFPL6, LHX2, LHX4, LIMA1, LIMCH1, LIMS2, LIN28A, LIPA, LMCD1, LMNA, LMNB2, LOX, LOXL1, LOXL2, LOXL4, LPIN1, LPP, LRATD2, LRMDA, LRP6, LRRC17, LRRC3, LRRC37A, LRRC4C, LRRC53, LRRC7, LRRC75A, LRRC8D, LRRFIP2, LRRTM3, LSAMP, LTBP2, LY6K, LYPD6B, LYZL1, MAB21L3, MACC1, MACF1, MACROD2, MAEA, MAFB, MAFF, MAFK, MAGI2, MAMDC2, MAML2, MAML3, MAP10, MAP1LC3B2, MAP1LC3C, MAP2, MAP2K6, MAP4K3, MAP9, MAPK10, MAPK9, MARCKS, MB, MB21D2, MCAM, MCFD2, MCU, MDGA1, ME3, MEAK7, MECOM, MED13L, MED15, MEF2C, MEGF6, MERTK, MEST, METRNL, METTL15, METTL4, METTL9, MGAT3, MGAT4C, MICAL2, MICAL3, MICU2, MID1, MID1IP1, MIS12, MISP, MKLN1, MLPH, MMADHC, MME, MMP1, MMP10, MMP13, MMP16, MMP3, MN1, MOCS2, MOGAT1, MOK, MROH2B, MROH8, MRPL36, MRPL39, MRPL44, MRPS10, MRPS22, MRPS24, MSI2, MSL2, MSLN, MSRB3, MTCL1, MTCL2, MTF2, MTFR1, MTHFD1L, MTMR10, MUSK, MX1, MXRA7, MXRA8, MYC, MYEOV, MYH2, MYH3, MYH9, MYL12B, MYLK, MYO16, MYO18A, MYO18B, MYO1B, MYO1C, MYOCD, MYOF, MYPN, MYZAP, NAA20, NAALADL2, NAF1, NAGLU, NANOS3, NAV2, NBPF15, NBPF3, NBPF6, NCALD, NCAM1, NCKAP5, NCOA3, NCOR2, NDP, NDST1, NDUFA12, NDUFV2, NEBL, NECTIN1, NEDD1, NEDD4, NEDD4L, NEDD9, NEGR1, NEK10, NEK11, NEK6, NEMF, NENF, NEURL1, NF2, NFASC, NFAT5, NFATC2, NFE2L3, NFIA, NFIX, NFKBIZ, NGF, NIBAN2, NKAIN3, NKX2-6, NMBR, NME3, NMNAT2, NMT2, NNMT, NOG, NOP53, NOP56, NOS1AP, NOTCH1, NPAS2, NPLOC4, NPPB, NR3C1, NR3C2, NRDC, NREP, NRG1, NRN1, NRP1, NRP2, NRXN3, NSD1, NSMAF, NT5C1B, NT5C2, NTAQ1, NTF3, NTRK3, NUAK1, NUAK2, NUF2, NUPR2, NXN, NXNL2, NXPH2, OGFRL1, OLFML2A, OMA1, OMG, OPTC, OR10C1, OR14J1, OR14K1, OR1D5, OR2J3, OR4K5, OR4N2, OR51B6, OR51E1, OR5P3, ORM1, OSBPL10, OSR1, OTUD1, P2RX2, P4HTM, PABPC1, PACS1, PADI1, PADI2, PALLD, PALM2AKAP2, PAMR1, PAPPA, PARD3, PARD3B, PARVA, PARVG, PAWR, PAX8, PCBP3, PCED1B, PCID2, PCLO, PCNX4, PCSK1, PDCD1LG2, PDCD6IP, PDE10A, PDE4B, PDE4DIP, PDE6A, PDE7A, PDE9A, PDGFA, PDP1, PEAR1, PEDS1, PELI1, PER1, PEX26, PFDN1, PFN2, PGAP4, PGM1, PGR, PGRMC2, PHACTR1, PHF20, PHLDA1, PHLDB1, PHLDB2, PHTF2, PID1, PIEZO2, PIK3C2A, PIK3C2G, PIK3C3, PIK3R5, PIM1, PIM3, PIP5K1A, PITX2, PKDCC, PKIG, PKP2, PKP4, PLAC1, PLAC8, PLAU, PLB1, PLCB4, PLCH2, PLEC, PLEKHA6, PLEKHA7, PLEKHG4B, PLEKHG7, PLEKHH1, PLPP3, PLXNA2, PLXNB2, PLXNC1, PM20D1, PMP22, PMS1, POC1B, POFUT2, POLR1A, POU3F4, POU6F2, PPARG, PPARGC1B, PPFIA2, PPFIBP1, PPL, PPM1H, PPP1R3C, PPP1R3G, PPP2R2B, PPP2R3A, PPP4R1, PRDM13, PRDM6, PRELID2, PRELP, PREP, PREX1, PRICKLE1, PRICKLE2, PRKAG2, PRKAR1A, PRKCA, PRKCE, PRKRIP1, PRLR, PROZ, PRR16, PRR5L, PRSS23, PRSS58, PRUNE2, PSAT1, PSCA, PSD3, PSG2, PSG8, PSMG1, PSMG2, PSMG4, PTBP1, PTBP2, PTGER4, PTGES, PTGFR, PTK2, PTPDC1, PTPN1, PTPN14, PTPRC, PTPRM, PTPRQ, PTPRU, PWWP2A, PXN, QKI, QSOX1, RAB11FIP1, RAB29, RAB31, RAB35, RAB6C, RAD18, RAD23B, RAD51AP2, RAG2, RAI14, RALY, RAP1B, RAPGEF1, RAPGEF3, RAPGEF4, RARA, RASGRP3, RBBP5, RBFOX3, RBM19, RBM7, RBMS3, RBPJ, RDH10, RDH14, RDX, RERE, RFK, RFLNA, RGMB, RGS1, RGS18, RGS20, RGS3, RGS5, RGS6, RGS7, RGS9, RHOBTB3, RHOJ, RND3, RNF185, RNF213, RNF43, ROBO2, ROR1, ROR2, RORA, RPL22L1, RPL26L1, RPL27, RPS29, RPS3A, RPTN, RPTOR, RRAS2, RTTN, RUNX1, RUNX2, RUSC2, RXRA, S100A10, S100A2, S1PR1, SAA1, SACK1C, SACS, SAMD12, SAMD4A, SAP30BP, SASH1, SATB1, SATB2, SAXO6, SBF2, SBNO2, SBSPON, SCCPDH, SCD5, SCG2, SCGB1A1, SCHIP1, SDC4, SEC14L1, SEH1L, SELENOP, SEMA3A, SEMA3C, SEMA3D, SEMA3E, SEMA5A, SEMA6B, SEMA6D, SEMA7A, SERPINA1, SERPINA9, SERPINB2, SERPINE1, SERTAD2, SERTAD4, SESN3, SETBP1, SEZ6L, SF3A3, SFRP1, SGCG, SGIP1, SGO1, SH2D4A, SH3BP4, SH3BP5L, SH3GLB1, SH3RF2, SH3RF3, SH3TC2, SHANK2, SHB, SHC1, SHISA9, SHROOM3, SIK1, SIN3A, SIPA1L3, SIX2, SKA2, SKAP1, SKOR2, SLC10A2, SLC12A8, SLC16A7, SLC17A6, SLC19A3, SLC1A3, SLC1A4, SLC1A7, SLC20A2, SLC25A17, SLC25A51, SLC2A1, SLC2A2, SLC2A8, SLC35A1, SLC35F2, SLC38A2, SLC38A4, SLC39A1, SLC39A11, SLC45A1, SLC4A3, SLC4A7, SLC7A11, SLC7A14, SLC7A5, SLC8A1, SLC9A9, SLFN12, SLIT3, SMAD3, SMAD6, SMAD7, SMARCA4, SMARCC2, SMCHD1, SMIM23, SMOC2, SMURF2, SMYD2, SMYD3, SNAP25, SNAP47, SND1, SNTB1, SNTN, SNX24, SNX31, SNX7, SNX8, SOCS3, SORBS3, SORCS3, SOWAHB, SOX13, SOX9, SP6, SPARC, SPATS1, SPC24, SPIDR, SPIRE1, SPRED2, SPRY1, SPTAN1, SPTBN1, SPTLC3, SRGAP1, SRGAP3, SRP68, SRPK2, SRSF3, SSBP2, SSH1, SSPN, SST, SSUH2, ST3GAL1, ST3GAL2, ST3GAL3, ST6GALNAC3, ST8SIA6, STAB2, STAM, STARD13, STAT3, STAT4, STAT6, STC2, STEAP1B, STK32B, STK4, STK40, STMN1, STPG4, STX11, STX16, STX3, STYK1, SUCLG1, SUCO, SUDS3, SUGCT, SULF2, SUSD1, SYBU, SYDE1, SYDE2, SYK, SYNC, SYNDIG1, SYNE1, SYNM, SYNPO, SYT1, SYT16, SYT2, SZRD1, TACSTD2, TADA2B, TAFA5, TANGO6, TAS2R1, TBC1D12, TBC1D2, TBC1D23, TBX18, TBX19, TCF4, TCF7L2, TEAD1, TEAD4, TEKT3, TENM2, TENM3, TENM4, TENT5A, TENT5B, TES, TFAP2C, TG, TGFBI, TGFBR3, TGFBRAP1, TGIF1, TGM2, TGM3, TGM4, THAP2, THBS2, THOC1, THRB, THSD4, THY1, TIAM2, TIMP2, TINAGL1, TJP1, TLE1, TLE3, TLE4, TLL1, TLN2, TLR4, TM4SF18, TM9SF3, TMC5, TMCC1, TMCC3, TMCO4, TMCO5A, TMEM123, TMEM132C, TMEM132D, TMEM135, TMEM158, TMEM160, TMEM170B, TMEM171, TMEM184B, TMEM200A, TMEM200C, TMEM25, TMEM268, TMEM270, TMEM38B, TMEM40, TMEM44, TMEM94, TMOD3, TMSB15B, TNC, TNFRSF11B, TNFRSF12A, TNFSF15, TNFSF18, TNIP1, TNKS, TNNC1, TNRC18, TNS3, TOGARAM2, TOM1L2, TOMM20, TOMM7, TOP1, TOX2, TPCN2, TPM1, TPST1, TRAF6, TRAM2, TRAPPC4, TRIM33, TRIM42, TRIM45, TRIM56, TRIM8, TRIM9, TRIO, TRIP10, TRNP1, TRPC3, TRPC4AP, TRPC6, TRPM3, TSC22D1, TSC22D2, TSEN15, TSHB, TSN, TSPAN18, TSPAN2, TSPAN3, TSPAN4, TSPAN9, TTBK2, TTC1, TTC28, TTC29, TTLL11, TUBA1C, TUFT1, TUSC1, TXK, TXN2, TXNDC2, TXNRD1, TYW1, UACA, UBAP2, UBASH3B, UBE2E1, UBE2J2, UBE2V2, UBE3D, UBL3, UBR4, UCHL5, UCK2, UMPS, UNC93B1, UPP1, USP24, USP25, USP43, USP44, UTRN, VAC14, VANGL1, VGLL2, VGLL4, VMP1, VPS13A, VPS50, VPS51, VPS53, VRK1, VRK2, VSIR, VSTM1, VWA2, VXN, WASF2, WDFY1, WDFY3, WDR7, WDR75, WDR81, WEE1, WFDC3, WIPF3, WLS, WNT4, WNT5B, WNT7A, WSB2, WSCD1, WTIP, WWC1, WWC2, XDH, XPA, XPNPEP1, YTHDC1, ZBED11, ZBED5, ZBTB40, ZBTB5, ZC3H12C, ZC3H6, ZDHHC17, ZFHX3, ZFP28, ZFP30, ZFP36L2, ZFP82, ZG16B, ZHX2, ZHX3, ZMAT4, ZMIZ1, ZMYND8, ZNF10, ZNF100, ZNF107, ZNF117, ZNF138, ZNF217, ZNF283, ZNF345, ZNF367, ZNF383, ZNF385D, ZNF404, ZNF420, ZNF431, ZNF461, ZNF462, ZNF469, ZNF490, ZNF507, ZNF519, ZNF529, ZNF532, ZNF536, ZNF540, ZNF566, ZNF573, ZNF582, ZNF655, ZNF675, ZNF679, ZNF695, ZNF699, ZNF7, ZNF706, ZNF708, ZNF716, ZNF721, ZNF727, ZNF729, ZNF730, ZNF790, ZNF804A, ZNF90, ZNF91, ZNF92, ZNF99, ZNFX1, ZP3, ZSCAN5A, ZSWIM6

Column: pgen.1005465.s015.xlsx-IMR90-Unnamed_5
Genes (873): ABHD12, ABI3BP, ACOT12, ACSL3, ACSM6, ACTL8, ADAMTS20, ADAMTS3, ADAMTS5, ADAMTS6, ADAMTS8, ADCY9, ADGRL2, ADRA1B, ADTRP, AFAP1, AFF3, AGA, AGAP1, AHR, AK5, AKIP1, AKT3, ALDH1A2, ALDH8A1, AMOTL2, ANGPT1, ANK3, ANKRD1, ANKRD28, ANKRD33B, ANKRD55, ANO1, ANXA3, ANXA5, AOPEP, AP1G1, APOL1, ARAP2, ARB2A, ARHGAP17, ARHGAP21, ARHGAP23, ARHGAP26, ARHGAP27, ARHGAP42, ARHGEF18, ARHGEF28, ARID5B, ARL15, ARL4A, ARL4C, ARL4D, ARNT2, ARPC5, ARSJ, ASAP1, ASAP2, ASB2, ASB5, ATF1, ATP10A, ATP10D, ATP8B1, ATP8B4, ATXN10, ATXN3L, ATXN7L1, AUH, AXL, B3GALT2, B4GALNT2, BASP1, BBS10, BCAS3, BCAT1, BCKDHB, BCL10, BDH1, BET1, BICC1, BICRA, BID, BLID, BMP4, BMP5, BMPER, BNC2, BOD1L1, BOK, BRIP1, BRIX1, BST1, BTBD3, BTBD8, C14orf132, C18orf63, C1orf21, C6, C8orf34, C8orf58, CAB39L, CABCOCO1, CACNA1C, CACNA2D1, CADM1, CALD1, CALM2, CAMK1G, CAPZA3, CARD16, CARD18, CASS4, CAV2, CBX7, CCDC148, CCDC3, CCDC54, CCDC71L, CCDC80, CCN1, CCN2, CCN5, CCR7, CD109, CD160, CD163L1, CD200, CD200R1L, CD28, CD36, CD44, CD83, CDC42BPG, CDC42EP3, CDH11, CDH13, CDH2, CDH4, CDH5, CDH9, CDHR3, CDK15, CDK17, CDK6, CDKN2B, CDV3, CDYL, CENPV, CEP112, CFAP251, CHCHD6, CHD6, CHIC2, CHRM2, CHRNB3, CITED2, CLDN23, CLIP1, CLNS1A, CMPK2, CNKSR3, CNTNAP2, COG7, COL12A1, COL5A2, COL6A2, COL8A1, COMMD9, COTL1, CPA5, CPED1, CRADD, CREB3, CREB5, CREBRF, CRIM1, CRYBA4, CSNK1A1, CSPP1, CSRP1, CSTF3, CTDSPL, CTHRC1, CTIF, CTNNA3, CTNNAL1, CTSC, CTTNBP2NL, CUEDC1, CYTH3, DAAM2, DAB2, DCN, DCTD, DDHD1, DDI1, DDX47, DEFB112, DENND2A, DENND3, DENND5B, DGKD, DHFR2, DIO2, DIP2C, DKK1, DLC1, DLX2, DMXL2, DNAH5, DNAI3, DNAJB6, DPH6, DPYD, DRAM1, DROSHA, DSEL, DST, DTWD1, DUSP10, DYNLRB1, DYNLRB2, EBNA1BP2, EEF1E1, EFCAB11, EFCAB13, EFEMP1, EFHC1, EGFR, EHD4, EIF3F, ELMO1, ELOVL2, ENO1, ENOX1, EPB41L2, EPG5, EPM2A, ERBIN, ERC1, ERCC2, ERGIC1, ERI1, ERRFI1, ETAA1, ETS2, ETV1, EVC, EVL, EXOC4, EXT1, F2R, FAM107A, FAM114A1, FAM114A2, FAM174B, FAM216B, FANCE, FARP1, FAT1, FAT3, FAT4, FBLIM1, FBN1, FBXO15, FBXO42, FBXO47, FBXO9, FERMT2, FGD4, FGF5, FGF9, FGGY, FHIT, FHL2, FIBIN, FILIP1, FJX1, FN1, FOXF2, FOXL1, FOXP1, FRMD4A, FRMD6, FRS2, FRY, FSCN1, FZD2, GADD45B, GALNT15, GALNT2, GARIN2, GARRE1, GAS6, GDAP2, GDF6, GDNF, GFPT1, GFRA1, GGT1, GKN1, GLIPR2, GLIS3, GNA14, GNAT3, GNB1L, GOLPH3, GPC5, GPR21, GPR75-ASB3, GPRC5A, GPX4, GRID2, GSDMC, GXYLT2, H1-2, HAS2, HCAR2, HCFC1R1, HDGFL1, HEATR6, HECW2, HEG1, HEMK2, HEPACAM, HGF, HHAT, HLX, HMHB1, HOMER1, HOXB1, HPS1, HRH4, HS1BP3, HS6ST1, HSF2BP, HTR1D, IER3, IFNG, IFT81, IGF1, IGF1R, IGFBP3, IGSF23, IKZF2, IL12A, IL16, INHBA, IPCEF1, IQCJ-SCHIP1, IRAK1BP1, IRF1, IRF2BP2, IRS1, IRS2, ITGBL1, ITPR2, ITPRID2, IVNS1ABP, JADE1, JADE2, JARID2, JAZF1, JDP2, KAT6B, KBTBD8, KCNA4, KCNJ6, KCNK2, KCNMA1, KCNMB2, KCNN2, KCNU1, KCTD10, KCTD3, KCTD4, KDM4D, KDM8, KIAA0930, KIAA1755, KIRREL1, KLF12, KLF14, KLF5, KLF7, KLHL5, KPNA3, KRT39, KSR1, LACTB, LATS2, LAYN, LBH, LCMT1, LCOR, LDB2, LHCGR, LIN54, LIPC, LMCD1, LMNB2, LMO7, LPP, LRIG3, LRMDA, LRRC17, LRRC4C, LRRC8D, LRRN3, LRRTM1, LRTM1, LSAMP, LTBP1, LTBP2, LUZP2, LYST, MAGI2, MAML2, MAN2A1, MAP2K6, MAP4K3, MARCKS, MASP1, MB21D2, MBP, MCFD2, MCHR2, MCTP2, MCU, ME3, MECOM, MED13L, MEIS1, METTL15, METTL21A, MFGE8, MFHAS1, MFSD1, MGAT4C, MGAT5, MGLL, MICAL2, MICU3, MINDY4, MIS12, MITF, MN1, MOCS2, MOK, MON2, MPDZ, MROH2B, MRPS10, MRPS22, MRRF, MRTFA, MSI2, MSR1, MSRB3, MTCL1, MTMR10, MTMR7, MTNR1B, MUSK, MYC, MYEOV, MYLK, MYO16, MYOF, MYOZ2, NAALADL2, NABP1, NALF1, NAV2, NBAS, NBPF3, NBPF6, NCK1, NCKAP5, NCOA2, NCOR1, NDST1, NDUFV2, NEBL, NEDD4, NEDD9, NEGR1, NEK6, NEXN, NF2, NFAT5, NID2, NIPAL3, NKX2-6, NMBR, NMT2, NNT, NR2F1, NRDC, NREP, NRG1, NRM, NRP2, NRXN3, NSF, NSMAF, NT5C1B, NT5C2, NTF3, NTN1, NTRK3, NUAK2, NUP214, ODAD2, OGFRL1, OLR1, OR2F2, OR51B5, OR51B6, OR5B3, OSMR, OSR1, OTOL1, P3H2, PADI2, PALM2AKAP2, PAMR1, PARD3B, PAWR, PCCA, PCID2, PCSK1, PDCD1LG2, PDCD6IP, PDE1A, PDE4B, PDE4DIP, PDE5A, PDHX, PDP1, PELI1, PELO, PGRMC2, PHC2, PHF3, PHLDA1, PHTF2, PIK3C2A, PIK3C2G, PIK3C3, PIK3CA, PIM3, PITPNB, PITX1, PKDCC, PLA2G4A, PLAC8, PLB1, PLCB1, PLEKHA6, PLEKHF2, PLEKHG3, PLEKHG6, PLET1, PLPPR5, PLXNC1, PM20D1, PMS1, POC1B, POMP, PPARGC1A, PPM1D, PPP2R3C, PPP2R5A, PRCP, PRELID2, PRICKLE1, PRKAG2, PRKCA, PRKCE, PRKD1, PROZ, PRR16, PSAT1, PSD3, PSG8, PSMG1, PSMG2, PSMG4, PTBP2, PTGER4, PTPN1, PTPRC, PTPRJ, PTPRQ, PTX3, PUS7L, PWWP2A, QSOX1, QTMAN, RAB11FIP1, RAB23, RAD18, RAD23B, RAD51B, RALY, RANBP3, RAPGEF6, RARS2, RASAL2, RASGRP3, RASSF3, RB1CC1, RBBP5, RBM44, RBM7, RBMS3, RBPJ, RBPMS, RDH14, RECK, RELN, RERE, RFPL4B, RFTN1, RFX2, RGMB, RGS18, RGS20, RGS6, RGS7, RHOBTB3, RND3, RNF185, ROBO2, ROR1, RPL22L1, RPL37A, RRAS2, RTTN, RUNX1, RUNX2, RUSC2, RXFP1, S1PR1, SACK1B, SACK1C, SACM1L, SAMD13, SAMD4A, SAR1A, SASH1, SBF2, SCHIP1, SCN9A, SDC4, SEC16B, SEH1L, SEMA3A, SEMA3D, SEMA3E, SENP2, SERPINE1, SERPINE2, SFRP1, SGCE, SGIP1, SGK1, SH2D4A, SH3BP4, SH3RF1, SH3TC2, SHANK2, SHOC1, SHROOM3, SIK3, SIM1, SIPA1L3, SLC14A2, SLC16A7, SLC1A7, SLC20A2, SLC25A26, SLC35D1, SLC35F5, SLC35G2, SLC38A2, SLC38A4, SLC44A3, SLC7A4, SLC8A1, SLF2, SLFN12, SLITRK6, SLX9, SMAD3, SMAD6, SMC2, SMCHD1, SMIM21, SMIM23, SMUG1, SMURF2, SMYD2, SMYD3, SNAP25, SNTB1, SNTG1, SNX18, SNX19, SNX7, SORBS2, SORCS3, SORL1, SOX5, SOX6, SPECC1, SPEF2, SPIDR, SPIN1, SPRY1, SRGAP1, SRGN, SSPN, SSTR1, ST7, ST8SIA6, STARD13, STK24, STK31, STK32B, STPG4, STS, STX6, SUGCT, SUSD1, SVEP1, SVIL, SYK, SYNDIG1, SYNPO, SYT1, SYT16, SYT2, SZRD1, TACC1, TANGO6, TANK, TBC1D2, TBC1D7, TBC1D9, TBL1XR1, TBX18, TCAIM, TCF4, TCF7L2, TENM2, TES, TFEC, TFPI, TG, TGFB2, TGFBI, TGFBR1, TGFBR2, TGFBR3, THOC3, THSD4, TIAM2, TIGD2, TIMP4, TINAG, TLE1, TLN2, TLX3, TMCC1, TMCO5A, TMEM170B, TMEM25, TMEM268, TMEM44, TMEM52B, TMEM61, TMTC1, TMX3, TNFRSF11B, TNFSF18, TNIK, TNRC6A, TNS3, TPST1, TRIB1, TRIM33, TRIM37, TRIM56, TRIM8, TRIO, TRNP1, TRPA1, TRPC3, TRPM3, TSC1, TSC22D1, TSC22D2, TSEN15, TSPAN18, TSPAN2, TSPAN3, TTBK2, TTC13, TTC28, TTC29, TTC33, TTC8, TTLL5, TUBA1C, TUFT1, TUT7, TXNDC16, UACA, UAP1, UBAP2, UBASH3B, UBE2E1, UBE2J2, UBE2V2, UCK2, UMODL1, UNC93B1, USP24, USP44, USP46, USP47, VANGL1, VCAM1, VDR, VGLL4, VOPP1, VPS50, VPS53, VSIR, VWA8, VWC2L, WDR74, WDR75, WDR81, WEE1, WNT2, WNT5B, WWC2, XPNPEP1, ZBTB20, ZBTB38, ZCCHC9, ZDHHC17, ZFHX4, ZFP64, ZMIZ1, ZNF214, ZNF32, ZNF367, ZNF438, ZNF462, ZNF469, ZNF521, ZNF572, ZNF608, ZNF622, ZNRF1, ZRANB1, ZSCAN21, ZSWIM6
